Paper: PMC12377151
Gene lists read by software from the paper's tables and supplementary files (Rummagene). Names were converted to human gene symbols, whatever the organism studied; row order is not kept.

Column: KVIR_16_2548623.nxml-Table_1-Target_gene
Genes (5): ACTB, GAPDH, IL6, ISG15, STAT1
